Paper: PMC7338542
Source: Rummagene, which extracts columns of genes from supplementary tables. Genes are given as human symbols even where the study used another organism, and not in the table's order.

Column: 41389_2020_247_MOESM5_ESM.xlsx-BRN2_2_of_3_UP_48_h-Symbol
Caption: Supplementary Information 5
Genes (492): A2M AASS ABCA1 ABCB1 ACBD3 ACTA2 ACYP2 ADAMTS1 ADGRG6 AFF1 AFF4 AHR AK3 AKR1B10 AKR1B15 AKR1C3 ALCAM ALKBH6 ALS2 ALX1 ANK3 ANKIB1 ANTXR2 APLP1 ARFGEF1 ARHGEF16 ARID3A ARID3B ARID5B ARL13B ARL4A ARPC5 ARSB ASCC3 ATF3 ATP9A BAZ1A BAZ2B BBX BCL6 BDNF BEX1 BLOC1S2 BMP2K BST2 BTG1 C12orf57 C1GALT1 C1GALT1C1 C1QTNF6 C6orf62 CA13 CALCRL CAMK2D CASK CAV2 CBLB CBLN2 CBLN3 CCDC106 CCDC50 CCDC85A CCN1 CCN2 CCNDBP1 CD2BP2 CD36 CD47 CD55 CD70 CDC42SE2 CDH2 CDKN1A CDKN2C CEBPD CFAP119 CFAP298 CFH CHIC2 CHMP5 CHN1 CHPT1 CHST2 CHSY3 CLIP3 CMAS CNIH1 CNR1 COBLL1 COG6 COL10A1 COL3A1 COL5A2 COLEC12 CPM CRIPT CRISPLD1 CSNK1G1 CSRNP1 CSRNP2 CTSC CTXN1 CUL4B CXADR CXCL16 CYFIP2 DAB2 DAPK1 DCAF6 DCN DCUN1D3 DDIT3 DDX10 DKK1 DMTF1 DNAJB2 DOCK11 DSC2 DST DYNC1I1 EEF1A2 EGR1 EGR2 EIF2AK2 EIF4G3 EIF5A2 ELAPOR2 ELMOD1 ELOVL4 EML1 EML4 ENPP1 EPB41L3 ERRFI1 EXOC6 EYA4 F3 FABP4 FAM110B FAM199X FAM3C FAM89B FBXO30 FERMT2 FGF13 FLRT2 FOS FOSB FOXA1 FOXC1 FOXO1 FSTL5 GABARAPL1 GABRA2 GAS6 GCG GCLM GDI1 GID8 GJA3 GK GNAI1 GOLGB1 GOLIM4 GPNMB GPR37 GRIN1 GRPR GSKIP H2AC18 H2BC12 H4C8 HAGH HBP1 HDIP1 HELZ2 HERC4 HES4 HOXB2 HSD17B1 HSPH1 IER2 IFI16 IFI35 IFI44 IFI6 IFIT1 IFIT2 IFIT3 IFITM1 IFITM3 IPCEF1 IRF2BP2 IRF3 IRF7 IRF9 IRS2 ISG15 ISOC1 ITGA4 ITGAV ITGB1 ITM2B ITPR2 JAZF1 JMJD1C KBTBD11 KCNJ2 KCTD12 KCTD3 KCTD9 KDM5B KDM6A KIFC2 KITLG KLHL28 KLHL7 KRT10 KRT12 KRT17 KYNU LGALS8 LHFPL6 LIMCH1 LMBR1 LMBRD1 LMBRD2 LNPEP LOC730098 LOX LPP LRP10 LRRN3 LURAP1L MAL2 MAP1B MAP2 MARCKS MAT2B MBIP MDK MECOM MEF2C MEIS2 MET MFSD6 MID1 MINDY3 MMP3 MMP7 MMUT MOXD1 MYO6 NAP1L3 NAPEPLD NCAM2 NCOA7 NEO1 NETO2 NFIL3 NFKB1 NGLY1 NME3 NME7 NPHP3 NPTN NPTX1 NSF NTN4 NUP42 OAZ2 OCIAD2 OGFRL1 OSBPL8 OSGIN2 OSTF1 OXSR1 P4HTM PAM PANX2 PAPSS1 PARM1 PARP8 PARP9 PBX3 PCDH18 PCDH7 PDE4D PDGFC PDGFD PEG10 PHF20L1 PHLDA1 PIK3C3 PJA2 PKIA PLA2G4A PLA2G7 PLAAT1 PLSCR3 PLXNB2 PMAIP1 PNPLA8 POLR2A PPARG PPM1B PPM1D PPM1E PPP1R16A PPP1R3F PPP2CA PPP2R5A PPP2R5E PPP3R1 PRDX2 PRDX5 PRKACB PROS1 PRPF3 PRSS12 PSTPIP2 PTGS2 PTHLH PTPRM RAB3GAP2 RAB3IP RAB40B RABAC1 RABGAP1 RALA RALGAPA1 RAPGEF2 RAPH1 RASSF7 RBMS1 RDH10 REEP2 RELN RFFL RFX7 RGL1 RGS2 RHBDD2 RHBDF1 RHOBTB3 RIMS2 RIPK2 RND3 RNF103 RNF11 RNF128 RNF213 RNF217 RPS6KA3 RRAGA RRAS RYR2 SACK1H SAMD14 SAMD5 SAMD9 SATB2 SCAMP1 SCFD1 SCG2 SCYL2 SDCBP SECISBP2L SELENOM SEMA3A SERF1B SERINC1 SERINC3 SERP1 SERPINB1 SERPINB2 SERPINI1 SERTAD1 SGCE SGK1 SH3GL2 SHISA5 SHOC2 SIPA1L2 SLAIN1 SLC22A17 SLC25A42 SLC26A11 SLC35G2 SLC38A2 SLC4A7 SLC50A1 SLIT2 SLK SLMAP SMAP2 SMARCA1 SMG7 SMIM14 SMPDL3A SNRPN SNURF SOSTDC1 SOWAHC SOX4 SPATA2L SPATS2L SPCS3 SPINK1 SPP1 SPPL2A SPTAN1 SRGAP1 SSBP2 SSX2IP ST7 STAMBPL1 STARD13 STAT1 STAT2 STAT3 STRAP STRN3 STXBP3 STXBP5 SUGT1 SUZ12 SYNJ1 SYT11 TBC1D19 TCEA2 TCEAL1 TEAD2 TENT5A TFIP11 TGFBR2 TIMP1 TJP1 TM2D1 TM7SF2 TM9SF2 TMEFF2 TMEM59 TMEM91 TMSB4X TMUB1 TMX3 TNFRSF12A TNFSF18 TOB1 TOP2B TOX2 TP53BP2 TP53I3 TPD52L1 TPM2 TPT1 TRAPPC8 TRIB1 TRIM38 TRIM8 TRIP12 TRPT1 TSC22D1 TSPYL2 TUSC3 TWIST1 UBA1 UBE2E3 UBE2K ULBP2 USP11 USP38 UTS2B VAMP4 VCL VEGFC WARS1 WASL WDR41 WDR54 XPR1 YES1 YTHDC2 ZDHHC12 ZDHHC2 ZFP36 ZNF217 ZNF503 ZNF627 ZNF804A ZSWIM6

Column: 41389_2020_247_MOESM6_ESM.xlsx-BRN2_2_of_3_DOWN_48_h-Symbol
Caption: Supplementary Information 6
Genes (424): ACAT2 ACOX2 ACSL1 ACSL3 ACSS2 ACTN1 ADA ADARB1 ADGRG1 ADK ADRB2 AIF1L AKAP12 ALDH1B1 AMD1 AMOT ANGPTL2 ANGPTL4 ANKRD33 ANKS1A APOD APOLD1 APPL2 ARHGDIB ARHGEF2 ARPC1B ASB9 ATP2B4 ATP6V0A4 AURKA AURKB AVPI1 BACE2 BAIAP2L2 BCAR3 BEST1 BHLHE40 BIRC5 BNC2 BRCA1 BRI3BP C10orf90 CA14 CA8 CABLES1 CALD1 CAPS CARD10 CCDC86 CCDC9B CCNA2 CCNB2 CCND1 CD59 CD83 CDC20 CDC45 CDCA4 CDCA5 CDCA7 CDCA8 CDK2 CDKN3 CEACAM1 CENPA CENPF CENPM CENPN CEP55 CERK CHAF1B CHCHD6 CHEK1 CILK1 CITED1 CKAP2 CKS2 CLDN12 CLIC4 CMTM7 CNN3 COL16A1 COL4A1 COQ3 COTL1 CPN1 CREB3L2 CRYAB CSPG4 CTDSPL CTSD CTSH CXXC5 CYGB CYP27A1 CYTL1 DAAM2 DAG1 DBI DBNDD1 DDIAS DDIT4 DENND2A DENND2B DMRT2 DNPH1 DPH5 DUSP10 DUT EBF3 EDNRB EEF1AKMT3 EEF2K EFHD1 EIF4EBP1 ENDOD1 ENTPD6 ERBB3 ETS1 EVA1A EXO1 EXOSC9 FABP5 FABP7 FAHD2B FAM216A FAM89A FANCL FAXC FBXO32 FBXO7 FCRLA FHOD1 FLRT3 FMNL2 FOXM1 FZD9 GAB2 GAS1 GAS7 GBP2 GCSH GINS2 GLDC GLRX GPM6B GPR137B GPR19 GPSM2 GSN GTSE1 GYPC H4C3 HADH HAUS7 HBEGF HES6 HEY1 HJURP HK2 HMMR HPCAL1 HPDL HPS5 HSPE1 ID1 IER5 IGFBP3 IGSF11 IGSF3 ILK IMMP2L IMPA2 ISG20 ITGA3 ITGB3 ITPK1 ITPKB ITPRIP KANK1 KCNG1 KCNN2 KCNS3 KIF14 KIF23 KIRREL1 KLF9 KLHDC8B KRT81 KRT86 L3HYPDH LAMB1 LCP1 LFNG LGALS3 LITAF LMNA LOXL3 LPXN LRR1 LUM LY96 LYAR LYPD1 LYSMD2 LYST LZTS1 MAFF MAL MBP MCM2 MCM3 MCM4 MCM6 MCOLN2 MELK MERTK METRN MFSD12 MGAT1 MGST2 MIA MIMS1 MIX23 MLANA MLPH MMACHC MPC1 MSI2 MT1A MT1X MTIF2 MTSS1 MTURN MYC MYO10 MYO18A MYO19 MYO9B MYOF NAV2 NCALD NCK2 NCOR2 NDC80 NDE1 NES NIBAN2 NPL NQO1 NSG1 NT5DC3 NUP37 NUSAP1 OAF OAT OLFML2A OSBPL10 OSBPL1A OSGEPL1 PAQR8 PBK PCLO PDLIM3 PFKFB4 PHB1 PHGDH PIMREG PIR PKNOX2 PLA1A PLAT PLEKHF1 PLEKHG3 PLK4 PLP1 PMP22 POLA2 POLD2 POLE2 POLE3 POLQ POLR3G PPARGC1A PPFIBP2 PPP1R3C PRIM2 PRR11 PRR7 PRXL2A PSAT1 PTGFRN PTPRU PUS7 PYGB QDPR RAB17 RAB38 RAB3IL1 RAB7B RACGAP1 RAP1GAP RARA RCAN1 REXO2 RFC3 RFC4 RFLNB RFWD3 RGS10 RHOJ RIPK4 RIPOR2 RNF144A ROPN1 ROPN1B RPL13 RPL14 RPL29 RPUSD3 RRM2 RTKN S100A13 SAAL1 SAC3D1 SACK1D SCARB1 SCD SCHIP1 SCRG1 SDC1 SEPTIN9 SERTAD4 SFRP1 SFXN4 SH2B3 SH3BP4 SHC4 SHROOM2 SIRPA SIVA1 SLC16A4 SLC1A4 SLC20A1 SLC25A4 SLC27A3 SLC31A1 SLC39A14 SLC3A2 SLC43A3 SLC44A1 SLC45A2 SLC6A8 SLC71A2 SLCO2B1 SNAI2 SNX30 SNX8 SORD SOX10 SOX13 SOX8 SPARC SPC24 SPHK1 SPSB1 SRPK2 ST3GAL4 ST6GAL1 ST8SIA1 STAT5A STOM STX3 SYNGR1 SYNM SYTL2 TBC1D16 TCN1 TFAP2C TFF3 TGFBI TGFBR3 THBS1 THBS2 THEM6 TIMP2 TIMP3 TMC6 TMEM177 TMEM243 TMEM51 TMEM97 TNFRSF14 TNFRSF19 TNS3 TOP1MT TOP2A TPM1 TPST1 TRAF3IP2 TRIB2 TRIM2 TRIM63 TRIM9 TSPAN10 TSPAN14 TTF2 TTLL12 TTLL4 TUBB2B TXNIP TYR TYRO3 UBASH3B UBL3 UCK2 UCN2 UNG WASF3 WDR12 WFDC1 ZCCHC17 ZEB2 ZMYND8
